Gene lists read by software from the paper's tables and supplementary files (Rummagene). Names were converted to human gene symbols, whatever the organism studied; row order is not kept.

Genes (6): ADRA2C ADRA1D ADRA2A ADRA1A ADRA2B ADRA1B
Column: 41467_2025_59682_MOESM4_ESM.xlsx-S-Fig_7-Unnamed_7

Paper: PMC12092710
